Paper: PMC5140047
Gene lists read by software from the paper's tables and supplementary files (Rummagene). Names were converted to human gene symbols, whatever the organism studied; row order is not kept.

Column: pmed.1002162.s011.xls-FusionsAfterFiltering-Gene1
Caption: different chromosomes or with breaking points less than 100 kb on the same chromosome (**S5 Table**)  Fusion events identified in the EAGLE study.(XLS)  Click here for additional data file
Genes (40): CDIN1, BTF3L4, TIMM50, RNASE10, MTA2, EVC2, NDE1, HECTD1, ATRN, KIZ, NSF, RIMOC1, C20orf96, FOXN1, RUNX1, ATF6, SAMD5, KIF5B, CYP4B1, NAP1L1, UCK2, IGSF3, RIF1, TMX3, MTAP, GPX4, LPCAT1, CPM, SLC28A3, FOXK2, RHPN2, PPIL2, NAALADL2, TTLL5, MRPS18A, GOLIM4, RESF1, BICD2, AKR1C1, LRRC8B

Column: pmed.1002162.s011.xls-FusionsAfterFiltering-Gene2
Caption: different chromosomes or with breaking points less than 100 kb on the same chromosome (**S5 Table**)  Fusion events identified in the EAGLE study.(XLS)  Click here for additional data file
Genes (43): OS9, FAM78B, KCNB1, AKR1C3, PPM1L, RET, ITGA8, CYP4X1, FARS2, STK11, ABCC1, LRRC37A2, GGT1, JAKMIP1, REEP3, CHST8, CDRT4, TERT, SASH1, BLMH, TSPAN8, GLYAT, TMPO, LRRC37A, HEATR5A, NPAS2, PTGR1, FBXO7, LRRC8C, PDE9A, KIF16B, SIMC1, ZFYVE9, PTPRT, RASEF, IFT43, RIT2, ZNF484, KRT20, PCCB, SLC35E3, MYOM2, ZNF285
